Paper: PMC5736872 (part 5 of 5)
Gene lists read by software from the paper's tables and supplementary files (Rummagene). Names were converted to human gene symbols, whatever the organism studied; row order is not kept.

Column: Table1.XLS-Dif_Gene_HanBBvsDoeset-Unnamed_25
Caption: Han BB vs. Dorset and the Han BB vs. Han ++ pairwise groups (Tables **S1**)  Click here for additional data file
Genes (2103): AAMDC, AAMP, ABCB4, ABCC1, ABCD3, ABCE1, ABCG1, ABCG4, ABHD17C, ABHD4, ABI3, ABI3BP, ACAN, ACCS, ACOT7, ACP5, ACP7, ACRBP, ACSBG1, ACSL3, ACSL4, ACSM1, ACTA1, ACTC1, ACTG2, ACTL6B, ACTMAP, ADA, ADA2, ADAD2, ADAM12, ADAM20, ADAM22, ADAM23, ADAM28, ADAMTS14, ADAMTS16, ADAMTS19, ADAMTS20, ADAMTS4, ADAMTS6, ADAP2, ADCK1, ADGB, ADGRA1, ADGRB1, ADGRE1, ADGRE2, ADGRE3, ADGRF1, ADGRV1, ADM5, ADORA3, ADRA1A, ADRA1B, AGAP2, AGBL2, AGO2, AGR2, AGR3, AGTR2, AGTRAP, AIF1, AK7, AK9, AKAP14, AKAP17A, AKAP6, AKNA, AKR1C1, AKR1C3, ALKBH6, ALKBH7, ALPI, ALX1, AMD1, AMDHD2, AMIGO2, ANAPC15, ANGPT2, ANGPTL1, ANGPTL4, ANK3, ANKFN1, ANKH, ANKRD34A, ANKRD37, ANKRD6, ANKRD65, ANKRD66, ANKS4B, ANLN, ANO9, ANXA13, AOAH, AOC1, AP1M2, AP1S1, APBB1IP, APOA2, APOBEC4, APOBR, APOE, APOL3, AQP11, AQP4, AQP5, AR, ARC, AREG, ARF1, ARFGEF3, ARHGAP30, ARHGAP45, ARHGAP9, ARHGDIA, ARHGDIB, ARHGEF16, ARHGEF18, ARL11, ARL14EPL, ARL16, ARL2, ARL4C, ARL4D, ARMC3, ARPC1B, ARPC3, ARSA, ARSD, ART5, ASB9, ASGR1, ASGR2, ASIP, ASPHD1, ASRGL1, ASS1, ATAD3A, ATF3, ATF5, ATG13, ATOX1, ATP13A2, ATP1B3, ATP2B2, ATP2B3, ATP2B4, ATP2C2, ATP5F1D, ATP5MC2, ATP5ME, ATP5MJ, ATP6V0A1, ATP6V0B, ATP6V0D2, ATP6V1B1, ATP6V1C2, ATP6V1F, ATP6V1G2, ATXN7L2, AVIL, AVPI1, AXDND1, AZGP1, B3GALT4, B3GALT5, B3GNT4, B3GNT7, B4GALT4, BAD, BAG2, BARHL1, BATF, BAX, BBLN, BBOX1, BCHE, BCL2L11, BCL2L14, BCL2L15, BCL7A, BCL7C, BDKRB2, BEAN1, BEST1, BFSP1, BFSP2, BHLHE41, BHMT2, BIN2, BLM, BLOC1S1, BLVRB, BMF, BMP7, BMS1, BMX, BOLA2, BORCS8, BORCS8-MEF2B, BPI, BPIFB1, BRAT1, BRF1, BRMS1L, BST1, BTK, BTN1A1, BTN3A3, BYSL, C10orf67, C11orf16, C11orf42, C11orf71, C11orf87, C12orf57, C12orf75, C15orf40, C17orf58, C17orf67, C19orf38, C1QA, C1QB, C1QC, C1orf162, C1orf54, C1orf87, C22orf31, C2CD4A, C2CD4B, C3orf18, C4BPA, C5, C5AR1, C5AR2, C6orf118, C7orf57, C8orf82, C9orf152, CA5A, CA8, CAB39L, CACFD1, CACNA1G, CACNA2D3, CADM4, CALCOCO1, CALM2, CAND1, CAPG, CAPN11, CAPN3, CAPN6, CAPN8, CAPS, CAPS2, CAPSL, CARD9, CARHSP1, CASTOR2, CATIP, CAV2, CBARP, CBLN4, CBR3, CBX7, CCDC12, CCDC121, CCDC13, CCDC136, CCDC154, CCDC158, CCDC167, CCDC180, CCDC190, CCDC30, CCDC38, CCDC39, CCDC40, CCDC60, CCDC61, CCDC73, CCDC78, CCDC8, CCDC80, CCDC81, CCDC97, CCKBR, CCL23, CCL26, CCL3L3, CCL8, CCN5, CCNA1, CCNB1IP1, CCND1, CCR1, CCR3, CCRL2, CCT5, CCT6A, CD14, CD163, CD180, CD1E, CD209, CD24, CD2BP2, CD300A, CD300E, CD300LG, CD36, CD37, CD53, CD68, CD83, CD84, CD86, CDA, CDC16, CDC20B, CDC42EP4, CDH12, CDH19, CDH23, CDHR3, CDHR4, CDHR5, CDK15, CDK17, CDK5, CDKL1, CDKN1A, CDKN1C, CDO1, CDON, CDSN, CEBPA, CELF4, CELSR1, CEP76, CERKL, CES1, CFAP100, CFAP107, CFAP141, CFAP144, CFAP161, CFAP184, CFAP206, CFAP210, CFAP251, CFAP263, CFAP276, CFAP43, CFAP44, CFAP45, CFAP46, CFAP47, CFAP52, CFAP53, CFAP54, CFAP57, CFAP58, CFAP61, CFAP65, CFAP73, CFAP74, CFAP77, CFAP95, CFB, CFD, CFH, CFL2, CFTR, CHCHD5, CHCHD6, CHL1, CHODL, CHP2, CHRD, CHRDL1, CHRDL2, CHRM3, CHRNA2, CHRNA6, CHRND, CIBAR2, CIDEA, CILP, CIMAP1B, CIMAP3, CIMIP5, CIRBP, CKB, CLCA1, CLCNKA, CLDN2, CLDN3, CLDN7, CLDND2, CLEC11A, CLEC2B, CLEC2D, CLEC4A, CLEC4D, CLEC4E, CLEC4F, CLEC7A, CLGN, CLIP4, CLVS2, CLXN, CMKLR1, CMKLR2, CMTM3, CNDP2, CNGA3, CNKSR2, CNMD, CNOT12, CNR1, CNTN1, CNTN4, CNTNAP3, CNTNAP4, COL10A1, COL11A2, COL25A1, COL4A1, COL6A6, COL8A2, COL9A2, COMMD4, COMMD9, COMTD1, COPS9, CORO1A, CORO1B, CORO2A, CORO7-PAM16, COTL1, COX17, COX6B1, COX6B2, COX7A1, COX7A2, COXFA4L2, CP, CPA4, CPB2, CPLANE2, CPM, CPNE4, CPNE7, CPOX, CPPED1, CR2, CRABP1, CRABP2, CRACDL, CRB2, CREB3L3, CREG1, CREG2, CRIPTO, CRISP2, CRISPLD1, CRLF1, CRY1, CRYAB, CRYBB1, CRYM, CRYZ, CSDC2, CSF2RA, CSF2RB, CSF3R, CSN1S1, CSRP3, CST6, CSTB, CTDSP1, CTF1, CTH, CTHRC1, CTLA4, CTNNAL1, CTNNBIP1, CTRB1, CTSA, CTSB, CTSC, CTSH, CTSS, CTSZ, CWH43, CXCL10, CXCL11, CXCL12, CXCL14, CXCL17, CYB561, CYBA, CYBB, CYCS, CYGB, CYP26B1, CYP27A1, CYP2C19, CYP3A4, CYP4B1, CYP51A1, CYSTM1, CYTH4, D2HGDH, DACH2, DAW1, DBI, DBT, DCC, DCDC1, DCDC2, DCDC2B, DCLK3, DCSTAMP, DECR2, DENND1C, DENND2D, DEPP1, DES, DEUP1, DGKK, DHCR7, DHRS9, DHRSX, DHX15, DHX34, DIAPH3, DIO3, DIPK1B, DKKL1, DMD, DMGDH, DMRT1, DMRT2, DNAAF1, DNAAF11, DNAH1, DNAH10, DNAH12, DNAH2, DNAH3, DNAH5, DNAH6, DNAH7, DNAH9, DNAI1, DNAI2, DNAI3, DNAI4, DNAJA1, DNAJA4, DNAJB11, DNAJB13, DNAJB5, DNAJC30, DNAJC4, DNAJC5B, DNAJC6, DNAL4, DNALI1, DNASE1, DNASE2, DNM1L, DOK2, DOK3, DOK6, DPEP1, DPM2, DPM3, DPP10, DPY19L2, DPYSL4, DRC1, DRC12, DRC2, DRC3, DRC5, DRC7, DRC9, DSC2, DSG2, DSP, DTHD1, DUOX1, DUSP15, DUSP18, DUSP26, DYDC2, DYNC2H1, DYNC2LI1, DYNLRB1, DYNLT5, DYRK1B, E2F6, EBF2, EBI3, ECT2L, EDN1, EDN2, EFCAB12, EFCAB6, EFEMP1, EFHB, EFHC1, EFHC2, EFHD2, EFS, EGFL6, EGFL7, EHF, EIF2AK2, EIF3G, EIF4EBP1, ELANE, ELAPOR1, ELAPOR2, ELFN2, ELOB, ELOF1, EMC10, EMID1, EML1, EML2, ENDOD1, ENKUR, ENO2, ENPEP, ENPP3, ENSA, ENTPD3, ENTREP1, EPCAM, EPHA3, EPHB1, EPN1, EPPIN, EPPIN-WFDC6, EPPK1, ERBB3, ERBB4, EREG, ERF, ERG28, ERICH2, ERICH3, ERLIN1, ERVW-1, ESR1, ESRP1, ESRP2, ESRRG, ESS2, ESYT3, ETFB, ETV2, EVA1B, EVI2B, EXD1, EXD3, EXO1, EYA4, F2RL2, F5, FABP4, FABP5, FABP7, FADD, FADS6, FAH, FAM110D, FAM167A, FAM171A2, FAM174B, FAM180B, FAM184A, FAM199X, FAM20A, FAM25C, FAM3B, FAM3D, FAM47E, FAM53B, FAM81B, FANK1, FAT2, FAT3, FATE1, FAU, FBN1, FBP1, FBRS, FBXL19, FBXO46, FBXW10, FCAR, FCER1A, FCER1G, FCGR1A, FCGR2B, FCGRT, FCN1, FCRL5, FCRLB, FDPS, FECH, FERMT2, FERMT3, FES, FFAR4, FGD2, FGD3, FGD4, FGF7, FGFR2, FGL1, FHAD1, FICD, FIZ1, FLACC1, FLNC, FLT4, FMNL2, FMO2, FMOD, FNDC3A, FOLR1, FOLR2, FOSL1, FOXA2, FOXK1, FOXO4, FOXO6, FOXR1, FRG1, FRMD6, FRMD7, FRMPD2, FSTL5, FTH1, FTL, FURIN, FUT5, FXYD1, FXYD5, FXYD7, FYB1, FYB2, FZD5, GAB2, GAB3, GABRA2, GALNS, GALNT14, GALNT17, GAPT, GAS1, GAS2L2, GATA2, GATD1, GBP1, GBP4, GBP5, GBP6, GCG, GCLM, GCNT7, GDA, GEMIN5, GFPT2, GGN, GGT5, GIMAP1, GIMAP6, GIPC1, GLB1L3, GLDN, GLMP, GLRX, GLUL, GM2A, GMFG, GMIP, GMNC, GMPPB, GNAO1, GNG4, GNG7, GNG8, GNL3, GNMT, GNPDA1, GNPNAT1, GOT1, GPLD1, GPNMB, GPR132, GPR139, GPR176, GPR18, GPR22, GPR35, GPR83, GPSM2, GPX1, GPX2, GRAMD1B, GRAMD1C, GRHL2, GRIA1, GRID1, GRIK2, GRIN2D, GRIN3A, GRIP1, GRK5, GRM7, GRM8, GRN, GSDMD, GSTA1, GSTM1, GSTP1, GUCY1B1, GYPC, GZMH, GZMK, GZMM, H1-0, H1-10, H1-3, H1-6, H2AC13, H2AC19, H2AC4, H2AC6, H2AJ, H2BC12, H2BC18, H2BC5, H3-3B, H3C10, H4C6, HAAO, HAP1, HAS2, HCFC1R1, HCFC2, HCK, HCLS1, HCN1, HCST, HDAC11, HDC, HEATR3, HEATR4, HECW2, HEPACAM, HERC6, HEY1, HHIPL1, HIF1A, HIGD1A, HIGD1B, HIPK3, HK3, HKDC1, HLA-A, HLA-DMA, HLA-DMB, HLA-DOA, HLA-DQA1, HMCN2, HMGA1, HMGB1, HMGB3, HMGCR, HMGCS1, HMGN2, HMOX1, HMOX2, HNF1B, HOATZ, HOMER1, HOXA2, HOXA3, HOXA6, HOXB5, HOXB6, HOXC4, HOXC9, HOXD10, HOXD11, HOXD9, HP, HPCA, HPCAL1, HPGD, HPN, HRH1, HS1BP3, HS3ST2, HS3ST5, HSD3B1, HSF4, HSPA12A, HSPA4, HSPA4L, HSPA6, HSPA8, HSPB8, HSPD1, HSPH1, HTR2A, HTR7, HTRA3, ID3, IDI1, IDO1, IER5L, IFI30, IFIT1, IGF1, IGFBP3, IGFN1, IGLON5, IGSF1, IGSF10, IGSF5, IGSF6, IKZF1, IL16, IL17RB, IL1R2, IL1RN, IL2RA, IL33R, IL6, INF2, INO80B, INO80E, INSRR, INTS2, IQUB, IRF5, IRF7, IRF8, IRGQ, IRX3, ISLR2, ISOC1, ISOC2, ITGA1, ITGA10, ITGA11, ITGAM, ITGAX, ITGB1, ITGB1BP2, ITGB2, ITPRID1, IVD, IZUMO1R, JAKMIP2, JAML, JCHAIN, JHY, JMJD4, JUN, KATNAL2, KBTBD6, KCNA4, KCND3, KCNH3, KCNIP3, KCNQ4, KCNRG, KCNT1, KCTD1, KCTD10, KCTD12, KCTD17, KDELR3, KEL, KERA, KIAA1755, KIF12, KIF17, KIF19, KIF6, KIF9, KIR3DL1, KLB, KLF10, KLF13, KLF5, KLHDC8A, KLHL14, KLHL23, KLHL33, KLHL6, KMO, KPNA2, KREMEN1, KRT13, KRT16, KRT17, KRT222, KRT24, KRT27, KRT5, KRT6C, KRT7, KRT80, KRTCAP2, KRTDAP, KYNU, L1CAM, LAD1, LAMA4, LAMC3, LAPTM4A, LAPTM5, LARP1B, LAT2, LBH, LCA5L, LCN2, LCP1, LCTL, LDLR, LDLRAD1, LDLRAD4, LENG1, LEPR, LGALS9, LGI1, LGMN, LGR5, LHB, LIFR, LILRA5, LILRA6, LILRB3, LILRB5, LIMD2, LIMK1, LIPA, LIPG, LIPI, LMF1, LMNTD1, LMTK3, LOXL4, LRCOL1, LRGUK, LRP1B, LRRC10B, LRRC23, LRRC25, LRRC32, LRRC34, LRRC36, LRRC43, LRRC46, LRRC56, LRRC7, LRRC71, LRRC74A, LRRIQ1, LSM7, LSMEM1, LSP1, LST1, LTF, LTV1, LVRN, LY75, LY9, LY96, LYL1, LYPD5, LYPD6, LYPD6B, LYPLA2, LYVE1, LYZ, LZTS1, MAF, MAFB, MAK, MAL, MAL2, MAN2B2, MAOB, MAP1LC3A, MAP2K7, MAP3K11, MAP3K19, MAP7, MAP7D2, MAP9, MAPK15, MAPK3, MARCKS, MAST1, MATN4, MBD6, MBNL3, MC4R, MCEMP1, MCIDAS, MCOLN2, MCRIP1, MDK, MEAK7, MED25, MEGF10, MEIOB, MELTF, MET, MEX3A, MFAP2, MFAP5, MFSD12, MFSD2A, MFSD6L, MGAM, MGARP, MGMT, MIA2, MILR1, MINPP1, MKNK2, MLF1, MLIP, MME, MMP1, MMP11, MMP13, MMP14, MMP7, MMP9, MMRN1, MOCOS, MORN2, MORN5, MOXD1, MPEG1, MREG, MRGPRF, MRO, MRPL30, MRPL41, MRPL52, MRPL54, MRPS17, MRPS25, MS4A7, MS4A8, MSC, MSMO1, MSR1, MT-CO1, MT-CO2, MT-CO3, MT-ND3, MT-ND4L, MT1E, MTHFD2, MTMR7, MUC12, MUC13, MUC3A, MUC4, MUC6, MUSK, MUSTN1, MXRA8, MYB, MYBPC1, MYBPC2, MYH14, MYL10, MYLK3, MYO1F, MYO1G, MYO5B, MYO5C, MYO7A, NAAA, NAALAD2, NAALADL2, NABP2, NACA, NAGPA, NAPSA, NATD1, NBL1, NCF1, NCF2, NCF4, NCKAP1, NCKAP1L, NCKAP5L, NCS1, NDRG2, NDUFA13, NDUFA3, NDUFA7, NDUFB7, NEBL, NEFH, NEFM, NEGR1, NEIL3, NEK5, NELFB, NELL1, NETO1, NETO2, NEURL2, NFAM1, NFASC, NFE2L3, NFKBIL1, NGF, NIBAN2, NICOL1, NIP7, NIPSNAP3A, NKAPL, NKG7, NKRF, NLRP1, NLRP3, NLRP7, NME5, NME9, NMUR2, NOLC1, NOP56, NOP58, NOS1, NOS1AP, NOSIP, NOTCH3, NPAS1, NPL, NPM1, NPNT, NPVF, NPY1R, NPY5R, NR4A3, NR5A2, NRDE2, NREP, NRIP2, NRK, NRN1, NRROS, NRSN2, NSUN7, NT5E, NTNG1, NTRK1, NTS, NUAK2, NUDT1, NUDT16, NUDT2, NUP205, NUP210, NUPR1, NWD1, NXNL2, NXPE2, NXPH3, NYAP1, NYAP2, ODAD3, ODAD4, ODAM, OLFM2, ORAI1, ORMDL3, OSGIN1, OTUD7A, OVGP1, OXTR, P2RX2, P2RX6, PACRG, PACS1, PADI2, PAGR1, PAK5, PAM16, PAMR1, PAOX, PAPPA, PARP10, PARVB, PCDH10, PCDH11X, PCDH19, PCDH20, PCDH9, PCLO, PCNX2, PCP4, PCP4L1, PCSK1N, PDE6C, PDK3, PDZD9, PEAK3, PEDS1, PELP1, PERP, PET100, PEX11G, PEX14, PFDN5, PFDN6, PFKFB3, PGA5, PGR, PHACTR1, PHETA1, PHEX, PHF1, PHOX2A, PHYHD1, PI15, PI16, PIAS4, PIGR, PIH1D2, PIK3C2G, PIK3IP1, PIK3R5, PILRA, PIN1, PIN4, PINLYP, PIR, PJVK, PKD1L3, PKHD1, PKHD1L1, PKIA, PKIB, PKN3, PKP1, PLA2G10, PLA2G12B, PLA2G15, PLA2G4A, PLA2R1, PLAC8, PLAUR, PLBD2, PLCB2, PLCH1, PLCXD3, PLD3, PLD4, PLD5, PLEK2, PLEKHB1, PLEKHD1, PLEKHG7, PLEKHS1, PLET1, PLIN4, PLP1, PLPPR1, PLPPR5, PLS1, PLTP, PLXDC1, PLXNA4, PLXNB3, PLXNC1, PMF1, PNCK, PNMT, PNPLA2, PODXL2, POF1B, POLD4, POLR1B, POLR2I, POLR2K, POMC, PON3, POP1, POPDC1, POPDC2, POPDC3, POU2F2, POU3F4, PPA1, PPARGC1A, PPDPF, PPEF2, PPFIA2, PPIL6, PPM1F, PPM1H, PPP1R37, PPP1R3D, PPP1R9B, PPP2R2B, PPP2R2C, PPP4R4, PRAM1, PRF1, PRG3, PRIMA1, PRKAA2, PRMT5, PRND, PROM2, PRR29, PRR3, PRR5L, PRRG4, PRRT2, PRSS23, PRSS36, PRSS56, PRUNE2, PSAP, PSD, PSD2, PSENEN, PSIP1, PSPH, PSTPIP2, PTCHD1, PTGS2, PTHLH, PTOV1, PTPN14, PTPN20, PTPN3, PTPN5, PTPRCAP, PTPRH, PTPRT, PTPRZ1, PTRHD1, PTX3, PUM3, PURA, PVALB, PYCARD, PYGM, PYM1, QSOX1, RAB11B, RAB13, RAB15, RAB1B, RAB20, RAB38, RAB39A, RAB3IP, RAB42, RAB8A, RAC1, RADX, RALGAPA2, RAMP1, RANBP3L, RARRES1, RASAL1, RASAL3, RASD1, RASEF, RASGEF1A, RASGRF2, RASGRP1, RASGRP4, RASL12, RASSF4, RASSF6, RASSF9, RBBP7, RBBP8, RCAN1, RCVRN, RDH10, RECQL5, REEP1, RELL2, RELN, REPS2, RETN, RFTN1, RFX2, RGMA, RGS12, RGS18, RGS20, RGS22, RGS5, RGSL1, RHBDD3, RHCG, RHO, RHOG, RHOU, RHPN2, RIBC1, RIBC2, RIN3, RIOK1, RIPK4, RNASE1, RNASEK, RNASET2, RNF128, RNF175, RNF213, ROMO1, ROPN1B, ROPN1L, RP1, RPL10A, RPL11, RPL12, RPL13A, RPL17, RPL18, RPL18A, RPL21, RPL22L1, RPL23, RPL23A, RPL26, RPL27, RPL28, RPL29, RPL30, RPL31, RPL32, RPL34, RPL35, RPL35A, RPL36, RPL36A, RPL37, RPL37A, RPL38, RPL39, RPL7A, RPL9, RPLP1, RPLP2, RPS10, RPS11, RPS13, RPS14, RPS15A, RPS18, RPS19, RPS20, RPS21, RPS23, RPS24, RPS25, RPS26, RPS27, RPS27A, RPS28, RPS29, RPS6, RPS6KA1, RPS9, RRS1, RSPH1, RSPH4A, RSPH6A, RSPO1, RTN1, RUFY1, RXFP1, RXRA, RXRG, RYR3, S100A1, S100A12, S100A5, S100A8, S100A9, S100B, SAA1, SACK1B, SAMD14, SAMD15, SAMD8, SAMSN1, SASH3, SAXO1, SAXO4, SBSN, SBSPON, SC5D, SCAMP5, SCAND1, SCARA3, SCARA5, SCEL, SCG3, SCGN, SCIN, SCN2B, SCN3B, SCPEP1, SDK1, SDR16C5, SDSL, SECTM1, SEL1L3, SELP, SELPLG, SEMA3C, SEMA3D, SEMA3E, SEMA4C, SEMA6C, SENP6, SERF1A, SERF2, SERINC2, SERINC4, SERPINA12, SERPINB10, SERPINB13, SERPINE1, SERPINF1, SERPINF2, SERPINI2, SETD6, SF3A2, SFRP5, SGMS2, SGPL1, SGSH, SGSM1, SH2D1B, SH2D5, SH3BGRL2, SH3BGRL3, SH3BP5, SH3GL2, SH3TC1, SHANK2, SHCBP1L, SHISAL2A, SIGLEC10, SIGLEC15, SIGLEC5, SIPA1, SIRPB1, SIRT6, SIT1, SIX2, SKAP1, SKIDA1, SLAMF6, SLAMF7, SLC11A1, SLC11A2, SLC12A9, SLC13A5, SLC15A3, SLC1A4, SLC1A6, SLC1A7, SLC20A1, SLC22A16, SLC25A10, SLC25A5, SLC26A3, SLC26A8, SLC28A3, SLC29A3, SLC2A1, SLC2A5, SLC2A9, SLC30A2, SLC32A1, SLC34A2, SLC35D1, SLC35F1, SLC37A2, SLC38A3, SLC38A7, SLC39A5, SLC39A8, SLC43A2, SLC43A3, SLC44A2, SLC44A4, SLC45A2, SLC46A2, SLC49A3, SLC4A4, SLC5A1, SLC5A10, SLC6A14, SLC6A6, SLC7A3, SLC7A4, SLC7A5, SLC7A6, SLC7A7, SLC9A9, SLC9B2, SLCO4A1, SLCO5A1, SLIRP, SLITRK3, SLITRK4, SLX9, SMAD6, SMIM12, SMOC2, SNAP91, SNCG, SNIP1, SNRNP35, SNRPD2, SNTN, SNX12, SNX20, SNX8, SOD3, SORBS1, SORCS1, SORCS3, SOSTDC1, SOWAHA, SOX11, SOX4, SPAG17, SPAG6, SPAG8, SPATA17, SPATA18, SPATA31D1, SPDEF, SPEF2, SPHK1, SPHK2, SPI1, SPIN2B, SPINT1, SPMIP6, SPMIP8, SPN, SPNS1, SPOCK1, SPON2, SPOPL, SPRY2, SPTBN2, SQLE, SREK1IP1, SRL, SRM, SRPK3, SRR, SRRM4, SRSF12, SSBP3, SSBP4, SSR4, ST6GALNAC5, STAC, STAC2, STAR, STC2, STEAP1, STEAP4, STIP1, STK33, STMN2, STMND1, STOML1, STOX1, STRIP2, STUM, STX2, STXBP6, SUCNR1, SULT1B1, SULT1E1, SUN2, SUSD4, SV2B, SV2C, SVBP, SVEP1, SYBU, SYCP1, SYCP3, SYDE2, SYK, SYN1, SYNC, SYNDIG1, SYNM, SYT1, SYT13, SYT5, SYT8, SZRD1, TAB1, TACR1, TAF15, TAF1C, TAF3, TAF4B, TAMALIN, TANGO2, TASL, TAT, TAX1BP3, TBATA, TBC1D13, TBC1D17, TBC1D22A, TBKBP1, TBX2, TBX6, TBXAS1, TC2N, TCF23, TCF4, TCIM, TCP11X1, TDRD6, TDRKH, TEK, TEKT1, TEKT4, TEKTL1, TELO2, TEN1, TENM3, TENT5B, TES, TEX26, TEX28, TFAP4, TFCP2L1, TFEC, TFF2, TFF3, TFPT, TGM1, TGM3, TH, THAP12, THBS3, THEMIS2, THSD7B, THTPA, TIMM17A, TIMM17B, TIPE2, TJP2, TKTL1, TLL1, TLR7, TLR8, TM4SF4, TM9SF2, TMA7, TMC1, TMC5, TMED6, TMED9, TMEM121, TMEM125, TMEM132B, TMEM140, TMEM144, TMEM145, TMEM150B, TMEM163, TMEM171, TMEM18, TMEM184A, TMEM190, TMEM200A, TMEM205, TMEM212, TMEM242, TMEM256, TMEM258, TMEM37, TMEM52, TMEM80, TMEM9, TMSB10, TMT1A, TMUB1, TNC, TNFAIP6, TNFRSF11B, TNFRSF1B, TNFSF4, TNFSF8, TNNI2, TNNT1, TNRC18, TNXB, TOGARAM2, TOM1, TOMM7, TOX, TOX2, TP73, TPD52L1, TPGS1, TPP1, TRAP1, TRAPPC2, TRAPPC5, TRDN, TREM1, TREM2, TREX1, TRH, TRIL, TRMU, TRPM2, TRPM6, TRPM8, TRPV2, TSHZ3, TSLIG3B, TSNAXIP1, TSPAN1, TSPAN11, TSPAN15, TSPAN19, TSPAN2, TSPAN32, TSPAN33, TSPAN9, TSR1, TTC12, TTC16, TTC21A, TTC23L, TTC29, TTC34, TTC39A, TTC9, TTLL9, TTPA, TTR, TUBA1B, TUBA1C, TUBB2B, TUBB4B, TWF2, TYROBP, UBA2, UBA52, UBD, UBE2L6, UBE2U, UBL5, UBXN10, UCHL5, UGT1A10, UGT8, ULK4, UNC13C, UNC93B1, UNK, UPK3BL1, UQCC2, UQCC5, UQCR10, UQCR11, URM1, USP18, UTP18, UTP20, UXS1, VAMP1, VAMP5, VAMP8, VASH1, VAT1, VEGFB, VEGFD, VEPH1, VGF, VGLL4, VIPR1, VMP1, VN1R4, VNN1, VPS37B, VPS37C, VPS37D, VSIG4, VSIG8, VSTM1, VWA3A, VWA3B, VWA5B1, VWA7, VWCE, WAS, WASHC1, WBP2, WDFY1, WDFY4, WDR12, WDR49, WDR72, WDR81, WDR93, WFDC2, WFIKKN2, WIF1, WIPF1, WNT16, WNT2, WNT2B, XBP1, XCL1, XIRP1, XK, XPNPEP2, YIPF2, YPEL2, YPEL3, YPEL4, YWHAQ, ZBBX, ZBP1, ZBTB12, ZBTB20, ZBTB22, ZBTB35, ZBTB45, ZBTB47, ZBTB7B, ZC3H4, ZCCHC24, ZFAND3, ZFP36L1, ZMAT5, ZMYND10, ZMYND15, ZNF185, ZNF219, ZNF282, ZNF296, ZNF385A, ZNF395, ZNF428, ZNF446, ZNF474, ZNF483, ZNF575, ZNF583, ZNF646, ZNF683, ZNF70, ZNF764, ZNF768, ZNF787, ZNF865, ZNHIT1, ZP2, ZSWIM2, ZXDB

Column: Table8.XLS-Methylation_Co_Expression_Net-D-GeneID; Table8.XLS-Methylation_Co_Expression_Net-D-GeneID-Methylation; Table8.XLS-Methylation_Co_Expression_Net-D-Symbol
Caption: Click here for additional data file
Genes (97): ABCG1, ADAM22, ADGRB3, ADGRF5, AGBL4, AGMO, AHR, AK5, ARL6IP4, BAIAP3, BFSP1, CA4, CCDC28A, CDS1, CFAP73, CHRM3, CHTOP, CNTN4, COL11A1, CSGALNACT1, DNAAF6, DOCK8, E4F1, EFNB1, ELP4, EMILIN3, FAM184B, FMNL1, FRMPD2, GJB1, GMPR, GNB3, HBEGF, HDX, HOOK2, HOXB5, IFI30, IFT56, IKZF1, IL18R1, JDP2, KCNH1, KHDC3L, KIAA0825, KIF1A, KIT, LRRIQ3, LSM14B, MAPK15, MATN3, METTL24, MGLL, MKNK1, MKX, MTSS2, MUSK, MYOM3, NAB2, NECAB3, NFATC3, NME8, NYAP1, PACRG, PARP16, PHACTR3, PIP5K1B, PIWIL2, PLEKHB1, PLEKHG5, PLXNC1, PPIL2, RAB11FIP3, RALGAPA2, RHPN2, RNF175, RSAD1, RSPH9, RYR3, SCARA5, SGPL1, SH3KBP1, SLC44A4, SNTN, SPDEF, STPG1, SYBU, TACR1, TAP2, TPD52L1, TRIM21, TTC8, UGT8, VEPH1, WDFY4, WDR38, WDR7, XK

Column: Table8.XLS-Methylation_Co_Expression_Net-D-Blast_Symbol
Caption: Click here for additional data file
Genes (112): ABCC1, ABCG1, ADAM22, ADGRB3, ADGRE3, ADGRF5, AGBL4, AGMO, AHR, AK5, AKAP17A, ARL6IP4, BAIAP3, BFSP1, C16orf54, CA4, CCDC28A, CCT4, CDS1, CFAP73, CHRM3, CHTOP, CNTN4, COL11A1, CSGALNACT1, DDX11, DNAAF6, DOCK8, E4F1, EFNB1, ELP4, EMILIN3, FAM184B, FMNL2, FRMPD2, GJB1, GMPR, GNB3, HBEGF, HDX, HOOK2, HOXB5, HTR2A, IFI30, IFT56, IKZF1, IL18R1, JDP2, KCNH1, KHDC3L, KIAA0825, KIF1A, KIT, KLF2, LRRC74A, LRRIQ3, LSM14B, MAPK15, MATN3, METTL24, MGLL, MKNK1, MKX, MTSS2, MUSK, MYCBP, MYOM3, NAB2, NECAB3, NFATC3, NME8, NYAP1, PACRG, PARP16, PHACTR3, PIP5K1B, PIWIL2, PLEKHB1, PLEKHG5, PLXNC1, PPIL2, RAB11FIP3, RALGAPA2, RHPN2, RIMS2, RNASE6, RNF175, ROPN1B, RSAD1, RSPH9, RYR3, SCARA5, SDHAF4, SGPL1, SH3KBP1, SLC44A4, SNTN, SPDEF, STPG1, SYBU, TACR1, TAP2, TPD52L1, TRAPPC2, TRIM21, TTC8, UGT8, VEPH1, WDFY4, WDR38, WDR7, XK

Column: Table5.XLS-DownGene2Path-QueryID
Caption: the Dorset group, the DEGs were mainly related to endocytosis, metabolism and secretion (Table **S5**)  Click here for additional data file
Genes (293): A4GALT, ABCG1, ABCG4, ABCG8, ACOT7, ACSM3, ACTC1, ACTG2, ADGRB1, ADRB3, AK7, AP1M2, AQP4, AQP5, AQP9, ARAF, ARC, AREG, ASGR2, ASIP, ATP2B2, ATP2B3, ATP6V0A4, ATP6V1C2, AVPR1A, B3GALT5, B3GNT2, B3GNT4, BAIAP3, BDKRB2, BHMT, BLNK, BST1, C1QA, C1QC, C3AR1, C4BPB, C5, C6, C7, CA5A, CA8, CCL4, CCL5, CCL8, CCNA1, CCND1, CCR5, CCR7, CD19, CD1A, CD2, CD40, CD74, CD79A, CDC6, CFI, CHRND, CHST15, CIITA, CLCA2, CLDN3, CLDN7, CLDN8, COL4A1, CP, CRB1, CTH, CTLA4, CX3CR1, CXCL10, CXCL11, CXCL13, CXCL14, CXCL8, CXCL9, CYP11A1, CYP19A1, DCC, DES, DMGDH, DNAH1, DNAH2, DNAH3, DNAI1, DNAI2, DNAJC5B, DNALI1, DSC2, DSG2, DSP, DUSP5, EGLN3, EIF2AK2, EIF2S2, ENPP3, ENTPD3, EPHB1, EREG, EXO1, F2RL1, F2RL2, FABP5, FAR2, FCER2, FCGR1A, FCGR3A, FGFR2, FLNC, FOSL1, FOXA2, GABRA2, GADD45B, GALNT17, GALNT6, GFPT2, GNG4, GNGT1, GPLD1, GPT2, GPX2, GRIA1, GYS2, HBEGF, HCK, HIF1A, HK2, HKDC1, HOGA1, HOMER1, HPN, HSD11B2, HSD3B1, IBSP, IDO1, IFIT1, IGSF5, IL10, IL13RA2, IL6, INHBA, INSRR, IQGAP3, IRF7, ITGA2, ITGA5, ITGB8, ITPK1, KCNJ8, KIF5C, KNG1, KPNA2, KRT18, KYNU, LAT2, LDHA, LHB, LHCGR, LIPC, LRP2, LRRC4B, LYN, LYZ, MAOB, MME, MMP1, MMP7, MPV17L2, MT1A, MT2A, MTHFD1L, MX1, MYB, MYH14, MYL10, NAIP, NCF1, NCF4, NME5, NOD2, NOS1AP, NPL, NR0B2, NR4A3, NR5A2, NT5C, NT5E, NTRK1, OAS2, OSM, OXT, P2RX2, P2RY13, PAX8, PDE3B, PDE6C, PDXK, PERP, PGAP1, PIK3AP1, PIK3C2G, PKIA, PLA2G10, PLA2G1B, PLA2G4F, PLA2R1, PLXNA4, PNMT, PON3, POP1, PPA1, PPARGC1A, PPP1R3B, PPP2R2B, PRKAA2, PRKX, PRPH, PSMB9, PSPH, PTGFR, PTGIS, PTGS1, PTGS2, PTPN5, PTPRN, PTPRZ1, RASAL1, RASSF6, RBPJL, RIGI, RRM2, RSAD2, RYR3, SCARB1, SDR16C5, SDS, SELL, SELP, SEMA3A, SEMA4A, SEMA7A, SERPINA1, SERPINA5, SERPINE1, SHANK2, SIGLEC1, SLC25A5, SLC26A3, SLC27A6, SLC2A1, SLC34A2, SLC5A1, SOCS3, SPP1, ST6GAL2, STAR, STAT4, STEAP1, STX11, SV2B, SV2C, TACR1, TAP1, TAT, TEAD4, TF, TFPI, THBS4, TIAM2, TIGIT, TIMP1, TKTL1, TLR10, TLR5, TLR7, TNC, TNFRSF12A, TNFRSF6B, TNFSF10, TP73, TRPM8, TSPAN19, TUBB3, TUBB4B, UBE2C, UBE2U, UGT1A9, UPP1, VEGFA, VNN2, WFS1, WIF1, WNT16

Column: Table5.XLS-DownGene2Path-QuerySymbol
Caption: the Dorset group, the DEGs were mainly related to endocytosis, metabolism and secretion (Table **S5**)  Click here for additional data file
Genes (294): A4GALT, ABCG1, ABCG4, ABCG8, ACOT7, ACSM3, ACTC1, ACTG2, ADGRB1, ADRB3, AK7, AP1M2, AQP4, AQP5, AQP9, ARAF, ARC, AREG, ASGR2, ASIP, ATP2B2, ATP2B3, ATP6V0A4, ATP6V1C2, AVPR1A, B3GALT5, B3GNT2, B3GNT4, BAIAP3, BDKRB2, BHMT, BLNK, BST1, C1QA, C1QC, C3AR1, C4BPB, C5, C6, C7, CA5A, CA8, CCL4, CCL5, CCL8, CCNA1, CCND1, CCR5, CCR7, CD19, CD1A, CD2, CD40, CD74, CD79A, CDC6, CFI, CHRND, CHST15, CIITA, CLCA2, CLDN3, CLDN7, CLDN8, COL4A1, CP, CRB1, CTH, CTLA4, CX3CR1, CXCL10, CXCL11, CXCL13, CXCL14, CXCL8, CXCL9, CYP11A1, CYP19A1, DCC, DES, DMGDH, DNAH1, DNAH2, DNAH3, DNAI1, DNAI2, DNAJC5B, DNALI1, DSC2, DSG2, DSP, DUSP5, EGLN3, EIF2AK2, EIF2S2, ENPP3, ENTPD3, EPHB1, EREG, EXO1, F2RL1, F2RL2, FABP5, FAR2, FCER2, FCGR1A, FCGR3A, FGFR2, FLNC, FOSL1, FOXA2, GABRA2, GADD45B, GALNT17, GALNT6, GFPT2, GNG4, GNGT1, GPLD1, GPT2, GPX2, GRIA1, GYS2, HBEGF, HCK, HIF1A, HK2, HKDC1, HNF1B, HOGA1, HOMER1, HPN, HSD11B2, HSD3B1, IBSP, IDO1, IFIT1, IGSF5, IL10, IL13RA2, IL6, INHBA, INSRR, IQGAP3, IRF7, ITGA2, ITGA5, ITGB8, ITPK1, KCNJ8, KIF5C, KNG1, KPNA2, KRT18, KYNU, LAT2, LDHA, LHB, LHCGR, LIPC, LRP2, LRRC4B, LYN, LYZ, MAOB, MME, MMP1, MMP7, MPV17L2, MT1A, MT2A, MTHFD1L, MX1, MYB, MYH14, MYL10, NAIP, NCF1, NCF4, NME5, NOD2, NOS1AP, NPL, NR0B2, NR4A3, NR5A2, NT5C, NT5E, NTRK1, OAS2, OSM, OXT, P2RX2, P2RY13, PAX8, PDE3B, PDE6C, PDXK, PERP, PGAP1, PIK3AP1, PIK3C2G, PKIA, PLA2G10, PLA2G1B, PLA2G4F, PLA2R1, PLXNA4, PNMT, PON3, POP1, PPA1, PPARGC1A, PPP1R3B, PPP2R2B, PRKAA2, PRKX, PRPH, PSMB9, PSPH, PTGFR, PTGIS, PTGS1, PTGS2, PTPN5, PTPRN, PTPRZ1, RASAL1, RASSF6, RBPJL, RIGI, RRM2, RSAD2, RYR3, SCARB1, SDR16C5, SDS, SELL, SELP, SEMA3A, SEMA4A, SEMA7A, SERPINA1, SERPINA5, SERPINE1, SHANK2, SIGLEC1, SLC25A5, SLC26A3, SLC27A6, SLC2A1, SLC34A2, SLC5A1, SOCS3, SPP1, ST6GAL2, STAR, STAT4, STEAP1, STX11, SV2B, SV2C, TACR1, TAP1, TAT, TEAD4, TF, TFPI, THBS4, TIAM2, TIGIT, TIMP1, TKTL1, TLR10, TLR5, TLR7, TNC, TNFRSF12A, TNFRSF6B, TNFSF10, TP73, TRPM8, TSPAN19, TUBB3, TUBB4B, UBE2C, UBE2U, UGT1A9, UPP1, VEGFA, VNN2, WFS1, WIF1, WNT16

Column: Table5.XLS-UpGene2Path-QueryID; Table5.XLS-UpGene2Path-QuerySymbol
Caption: the Dorset group, the DEGs were mainly related to endocytosis, metabolism and secretion (Table **S5**)  Click here for additional data file
Genes (36): ABCA9, AGTR1, ALDOB, AMHR2, ATP6V1G2, BTC, COL11A1, COL24A1, COL27A1, CPB2, CTF1, DGKI, DKK2, ENO2, F2, FGF12, FZD7, GALNT13, GNA14, GRIA4, HAP1, HTR1B, ITGA10, IVNS1ABP, KCNE3, MEF2B, NDST4, NLGN1, NTRK3, PDE4C, RHO, RPL39, RPS3A, SSTR2, TNFRSF13C, WNT10B
